Paper: PMC7773901
Gene lists read by software from the paper's tables and supplementary files (Rummagene). Names were converted to human gene symbols, whatever the organism studied; row order is not kept.

Column: Table_4.DOCX-0-Gene
Caption: SYBR Green I Master (Roche). The primers used in these experiments are listed in **Supplementary Table 1**  Click here for additional data file
Genes (5): GAPDH, GFAP, PDGFRA, PTEN, TERT

Column: fnins-14-578316.nxml--Marker
Caption: genes were filtered by minor allele frequency (MAF). MUTYH, PTEN, RB1, TP53, and TSC1 (**Table 2**)  Genetic alterations observed in KUGBM8-EF cellsMUTYHPTENRB1TP53TSC1
Genes (6): EGFR, GFAP, IDH1, MGMT, OLIG2, PTEN

Column: fnins-14-578316.nxml--Gene
Caption: genes were filtered by minor allele frequency (MAF). MUTYH, PTEN, RB1, TP53, and TSC1 (**Table 2**)  Genetic alterations observed in KUGBM8-EF cellsMUTYHPTENRB1TP53TSC1
Genes (5): MUTYH, PTEN, RB1, TP53, TSC1
